Gene lists read by software from the paper's tables and supplementary files (Rummagene). Names were converted to human gene symbols, whatever the organism studied; row order is not kept.

Genes (131): TAGLN, IRAG2, VSIG8, ANGPTL4, KIAA2012, DKK1, C3orf80, MYBL1, ZNF474, KIF19, CCDC170, CLXN, GPNMB, RGS4, LRRC74B, CIMAP1B, CCN1, DNAAF3, KCNF1, C10orf105, DNAH2, PTPRN, AQP5, WDR38, GABRG1, PRELP, NRSN1, ITGB7, DLEC1, TFPI2, THBS1, ERICH3, EGR1, SLCO1A2, BTBD17, KIAA1755, CPA4, WNK4, SYT6, DNAAF1, DNAH9, SERPINI2, HPSE2, CHST9, CFAP161, CFAP74, GSTA1, MORN5, MMP17, CLDN5, MPP4, AK7, SLC14A1, SYTL3, GAS2L2, SIAH3, PTPRN2, CFAP45, MAP3K19, PDK4, SDR42E2, SREBF1, GMNC, EFHB, SPHK1, PMAIP1, DNAJB13, TTC29, NME9, RSPH10B2, CFAP52, ATF3, MYLK3, STOML3, EFCAB12, CFAP299, LMO3, PI16, MASP1, GCNT4, DUSP4, CFAP65, CCL2, DNAI1, UBXN10, EGR4, DYNLT5, CCDC177, USP43, CFAP100, CHRNA9, ADGB, KLHL32, ODAD1, CFAP157, TPPP3, TNNI3, GAB3, CFAP73, PLN, FIBIN, CFAP99, DRC7, CCN2, HOATZ, VWA3A, DYDC2, ACTA2, MATN4, STXBP6, SGK1, IQANK1, FRMPD2, KLHDC7B, FBXO32, PDZRN4, BIRC3, ICOSLG, PLEKHD1, RSPH4A, EGR3, NALF2, NKAIN4, TEKT1, VWA5B1, IL16, ERICH2, LRRC46, LRRC71, CAPSL, MMP10
Column: 42003_2024_7231_MOESM6_ESM.xlsx-Venn_List_Astro_FB1_FC2_adj0_05-GeneID; 42003_2024_7231_MOESM6_ESM.xlsx-Venn_List_Astro_FB1_FC2_adj0_05-name

Genes (17): C5orf52, H4C1, STEAP1, SP6, HTRA3, HMGA2, MYH16, NOTUM, ARSI, F13A1, SULT1B1, NTSR1, CLDN5, SCN7A, ABCC12, MMP21, RFLNB
Column: 42003_2024_7231_MOESM7_ESM.xlsx-Venn_List_Micro_FB1_FC-2_adj0_0-geneid; 42003_2024_7231_MOESM7_ESM.xlsx-Venn_List_Micro_FB1_FC-2_adj0_0-name

Genes (284): ARHGEF35, LDHC, WSCD2, C5orf52, RAB9B, HSPB6, ACTA1, NHLH2, PNPLA5, WFIKKN2, RFLNB, TEX46, DNAJB13, NOX5, ZSCAN5C, SPDYE10, RAB40AL, OR1F1, LHFPL4, NYAP2, CBLN2, MYH2, MYH16, CIB3, ASB9, ADAM19, H4C1, CXCL14, PLSCR4, KBTBD12, F2R, GJA5, GADL1, GPR142, CDX1, CDH17, SEC14L4, LCN9, SPTA1, PPP3R2, SLC35G4, PCDHA13, TMEM108, SCN7A, EPHA10, VN1R1, DEGS2, TEX101, TEX15, RGS4, CACNA1C, TCN1, FGF1, ERICH6B, GRXCR2, F13A1, KCNA10, CNTN2, ADAMTS12, ODAPH, GPC3, KCNA1, GALNT14, IL22RA2, HYAL1, SORBS1, RAB25, SLCO4C1, NTSR1, ATP1A3, KIRREL2, RERG, SLC3A1, SH2D7, TACSTD2, SLC22A13, SPNS2, CRHR2, ERICH6, SLC7A9, PKNOX2, TAAR1, FREM2, SLCO6A1, FAM180A, CCR9, NPY4R2, HRH4, RUFY4, HTRA3, HIF3A, GALNT5, RNASE13, KLC3, TMEM114, ADAMTS6, ZNF365, DAPL1, CLDN5, EMILIN3, GRIP1, SULT4A1, SPOCK1, NOTUM, NPHS1, PRR29, GRM4, INMT, SIRPG, CD19, MAP3K15, ASB5, CRYM, CSMD2, MRGPRF, NAALADL1, RNF151, DMP1, CCIN, MAG, SYN3, NMRK2, ESYT3, SLC39A2, TMEM184A, LYVE1, RNASE1, MAOB, ARSI, TGM7, ADGRD2, KCNG4, KLHL40, HOXB5, IL1R2, HMSD, FAM181A, APOB, H4C4, TPM2, PCDHGA4, SLC46A2, SP6, XKR3, SLC7A4, C12orf42, SLC16A7, TRIM9, ACKR4, CKMT1A, COL1A2, CHGB, ST8SIA1, PCARE, DNAH6, SSC5D, PDZRN3, THPO, AKR1D1, KRT76, TNFRSF11A, BMX, C2CD4D, COL6A5, PRODH2, SLC9B2, TTLL13, FCER1A, PSORS1C1, CATSPERZ, HPR, IMPG1, MSMO1, ZAN, CNTNAP4, AK7, DGAT2L6, ZSCAN18, NKAPL, TMEM40, BICDL2, C3orf49, TNK1, PRRG3, KRT15, HSFX2, HNRNPCL2, H2AC17, ABTB3, SLC4A3, DSP, ADCY2, COL27A1, COBLL1, TGFB2, TCIM, CRB3, STEAP1, HUNK, HTR4, INSC, LHCGR, KIF25, GRAP2, CFAP65, ERICH5, EPCAM, CFAP47, ISL1, NAP1L3, ACP7, HTR1D, DPPA3, HMGCS1, S100A7, PLXDC1, CD79A, C1QTNF7, ETV1, SLC25A52, SNTG1, SHISA8, STON1-GTF2A1L, SNAP91, CTXND1, MAK, PRKG1, SOX30, HSD17B2, SLC35F3, NEXMIF, TUBB2B, MMP21, SYT1, LHFPL3, NPY4R, C4orf54, CD163L1, GP5, HMGA2, SEMA3G, PKD1L2, KCNQ5, CD1A, SLC16A12, FCN2, DNAJC22, THEM5, HCAR1, HCRTR2, ANXA8L1, FRMD1, POU1F1, PYDC1, ITGA2B, STEAP2, HYDIN, SULT1B1, VIPR1, SIGLEC6, TMEM151B, EPHX3, EMCN, OR10P1, HGF, CIMAP1D, TAFA4, TMC1, SPTSSB, ZP1, GJD4, REM1, PTGES3L, RLBP1, MYO3B, MYOT, TRIM67, PTGER1, CAND2, ABCC12, DUSP21, SMIM45, HEPH, DNAJC5G
Column: 42003_2024_7231_MOESM7_ESM.xlsx-Microglia_FB1_FC-2_adj0_05_847-name

Genes (291): ADAMTS9, SOX9, B4GALT5, SULT1B1, PACSIN3, MGAM, NFIB, H4C5, FLNC, TEAD1, NT5E, HSD17B13, ADGRL3, WNT1, CLEC5A, ADGRL2, HOPX, IGF2, NPR1, CCN4, PTPN14, FOXF1, FOSB, CAV2, WNT5B, GOLGA8T, MYH16, FNDC8, GJC1, CARD10, MARCKSL1, SLC28A2, RRAD, LAD1, GLIS3, COL5A3, EREG, MEX3A, PI3, TMEM132A, TFPI2, ATOH8, F5, SNCB, F13A1, ANPEP, EGFL8, CACHD1, MTSS1, HTRA1, NTSR1, NAV2, ULBP3, MMP21, ISLR, NOTUM, FOXA2, NCR1, RFX8, FOXG1, IGSF9B, MYT1, CLCF1, SLC38A5, C3orf52, EHD2, TAL1, HSPG2, CDC42EP5, PCDHGC5, PPM1J, HS3ST3B1, H4C3, FAM13C, ATP1A2, GRIN2A, ABCA4, JAM2, CCL7, ADGRB2, SLA2, CHST1, TM4SF1, CRYBG2, LPAR3, SH2D5, ARSI, NCCRP1, CRYAB, PURG, LAMA5, HIPK2, H4C13, C5orf52, ADGRG1, CLDN5, WNT10B, AREG, MAPK15, AEBP1, H4C6, GABRQ, CXCL2, PODXL, H2BC9, PRRX1, SERPINE1, A4GALT, MYL4, RGMA, STC1, WFDC2, PITPNM2, P3H2, GFPT2, WNT3, RFLNB, SPON1, FAP, ZNF483, FRY, MET, CXCR4, JDP2, LRRTM1, SMOC1, TRNP1, CCR7, B3GAT1, BMP6, AQP2, SLC6A13, CHCHD2, PLP1, TWIST1, CPNE6, SHROOM4, SLC16A2, EFNB2, FOSL2, AXIN2, CLDN4, MYRF, ANKRD1, HEATR9, PXYLP1, CTXN1, NOTCH3, SCN7A, IL11, PMEPA1, DKK3, FLRT1, IGFBP3, SRPX2, NTF3, CXCL5, NLGN2, PKP3, NGFR, TFAP2C, SLC1A2, KCNS2, FTCD, PTPRN, H3C7, STEAP1, MYOM3, NKX3-2, KCNJ15, SHANK3, SCT, IGFBP7, H4C1, EEF1A2, NAV3, STRA6, KCNN3, FAM177B, RAB3B, KIRREL1, PLEKHN1, CACNA1G, CHRNA5, GATA6, NHERF2, DACH1, H2AC12, RFTN2, CGB3, THBD, SPATA31G1, RNF145, S1PR3, HMX2, GPR37, SERPIND1, APCDD1L, CSAG1, CAV1, SLC39A8, H3C11, PNOC, PDGFRB, IRX5, COL5A1, LRRC8E, TMEM158, PTPRD, TPBGL, TNC, RS1, RBP5, NPW, SYT9, COL7A1, ARHGAP29, ID4, TAFA3, IL31RA, ENKUR, DACT2, UCN2, CITED4, CRIP2, INHBA, TMEM54, CCL24, AQP3, IL1B, GXYLT2, ITGA2, PERM1, PDPN, SYN1, GNG8, ABCC12, C20orf144, INSRR, C11orf96, ADAMTS20, NRG2, HMGA2, VWA1, KCNH2, TMEM88, CRB2, MMP3, TINAGL1, GABRE, EML1, NMNAT2, EDIL3, TAFA5, C9orf153, MMP8, TAGLN3, PLPP4, CXCL3, NKX2-5, IRS1, ACKR3, SYNJ2, AMOTL2, MAGEA12, EFNB3, SYNPO, MECOM, ZFPM1, LPCAT1, SLPI, STX1A, SLC34A2, EOMES, CLSTN2, DACT1, ZNF560, GLP2R, FGF2, GPR4, SP6, KCNT1, CORO2B, HTRA3, PLXNB1, GRIA2, CABCOCO1, CHST3, SLC7A11, ANK1, HPDL
Column: 42003_2024_7231_MOESM7_ESM.xlsx-Microglia_GCSi_FC_2_adj0_05_506-GeneID; 42003_2024_7231_MOESM7_ESM.xlsx-Microglia_GCSi_FC_2_adj0_05_506-name

Genes (127): FOSB, FNDC8, SYN3, DACT2, LRRTM1, EPHA10, IGF2, C11orf96, FREM2, PLP1, DPPA3, SCN7A, SPATA31G1, GATA6, CSAG1, ENKUR, DACH1, NKX2-5, FCER1A, NMNAT2, CXCR4, LAD1, HGF, HTRA3, ISLR, CXCL3, ABCC12, H3C7, CRYAB, TMEM54, PTGES3L, H4C3, STC1, ZNF560, TM4SF1, MYL4, COL6A5, GABRQ, TAFA5, CBLN2, NGFR, ADGRD2, C5orf52, SP6, SULT1B1, IL11, CATSPERZ, TMEM114, SLPI, CLDN5, TWIST1, MMP21, LHCGR, RS1, ARSI, SCT, SLC34A2, CRIP2, KCNT1, C9orf153, TNC, GFPT2, KIRREL1, ARHGEF35, MMP3, TEX101, AK7, GOLGA8T, NTF3, GLP2R, NOTUM, TFPI2, INSRR, KCNS2, CORO2B, B3GAT1, CHCHD2, C3orf52, FAM177B, NCCRP1, HSD17B13, PI3, F13A1, CABCOCO1, NT5E, CLDN4, HMGA2, DEGS2, CCR7, H4C1, SPON1, SLC7A11, LAMA5, CHGB, ADGRL3, SLCO4C1, ADGRB2, SLC28A2, ARHGAP29, GRIA2, WFDC2, STEAP1, AREG, MYH16, IRX5, MAGEA12, ADGRL2, FOXA2, H3C11, EREG, ADAMTS9, HTR4, NTSR1, SH2D5, FOXG1, IL1B, RFLNB, NKX3-2, CRYBG2, DKK3, CHST1, BMP6, TINAGL1, ANKRD1, LYVE1, CXCL5, PURG
Column: 42003_2024_7231_MOESM8_ESM.xlsx-Venn_List_Micro_FB1_FC2_adj0_05-name

Genes (489): ADCY10, PTGES3L, ZNF483, PLAC8, SPATA31C2, HGF, ID4, ANKRD29, NMNAT2, TLR10, MS4A6A, PKLR, CTXN1, MT1H, PGLYRP3, RFTN2, SNCB, RGMA, FOXA2, GLIS3, SPATA31G1, PTCRA, H4C13, ATP1A2, BCAS4, PRRX1, PURG, RAB3IL1, FRY, EDNRB, CD38, VSNL1, CAV1, SPON1, ISM1, PNOC, CLSTN2, HEATR9, CCL24, FCER1A, TRPV5, B3GAT1, GABRE, RFLNB, PLEKHN1, EFNB2, AEBP1, INKA1, TMEM158, NT5E, MYOM3, ELF5, SULT1B1, RRAD, AKR1E2, UCN2, RBP5, PPP1R36, C20orf144, SYN3, CLEC5A, PLPP4, IRAG1, PPM1J, SOX9, COL6A5, ADORA3, SYNPO, CIDEB, KCNS2, MYPN, GPR37, FAM13C, PTPRD, S100Z, LRRTM1, RHCE, GNG8, MMP21, RNASE2, FOXF1, TREML2, TFPI2, TSPAN10, NCR1, NHERF2, PLP1, DEGS2, HSPG2, ABCC12, ADAMTS20, PCED1B, AQP3, CABCOCO1, AK7, CDH13, HIPK2, CDC42EP5, PMEPA1, ANK1, WNT3, TUBA1A, CETP, STEAP1, EFNB3, CXCL2, S1PR3, CLNK, H3C7, PTPRN, SCUBE2, VWA1, BMP6, GPR4, SCN7A, ESR2, ABCA4, ANKRD1, MPZL2, CGB3, ENKUR, DPPA3, APCDD1L, HTR4, C3orf52, PODXL, ADGRB2, CXCL3, MEX3A, CD2, SHROOM4, TAGLN3, PLD4, CERS3, AMDHD1, CXCL5, CHST3, MTSS1, CAV2, ASB15, TEX101, SYN1, NAV3, SPINK5, IGF2, NKX2-5, MAGEA12, COL13A1, CARD10, FBXO15, CLDN4, IL1B, MYH16, CITED4, GPR152, TRPM8, CHRNA5, CPNE6, NCCRP1, SIGLEC8, BCL2L10, PTPN14, ADGRD2, MNDA, FGF2, HS3ST3B1, HTRA1, MYRF, C2orf15, LGALS12, MYL9, FTCD, RAB33A, MAF, ADGRG1, XPNPEP2, CATSPERZ, FOLR2, ARHGEF35, PXYLP1, SLPI, TNFSF8, PLAAT4, NFIB, SLC40A1, EHD2, TAFA5, C5orf52, SLC6A13, H2AC12, CCL7, KCNT1, FOSB, ACY3, GJB6, MS4A4A, ADGRE1, NHLRC4, IL11, AREG, CHST1, KCNJ15, CYP4X1, COL7A1, SHANK3, GABRQ, CRIPTO, ITGA2, EEF1A2, LYVE1, CRIP2, MYL4, NGFR, MYZAP, GGTA1, GJC1, ALB, LAMP5, POU2F3, HMGA2, WNT5B, TINAGL1, C11orf96, RETN, GIMAP4, GRIN2A, LAMA5, CASP5, P2RY12, EREG, HSD17B14, SRARP, IGFBP3, TMEM71, HMX2, SP6, ZSCAN5B, LY86, NOTUM, GATA6, C9orf153, COL5A3, TAFA3, ARHGAP29, ADAMTS9, SPATA4, RPGRIP1, NTSR1, HPSE, TPBGL, ULBP3, IRS1, FFAR4, PITPNM2, H3C11, STRA6, MCF2L, H4C6, IFI44L, NTF3, SLC16A14, IGDCC3, ARPIN-AP3S2, PLXNB1, H4C5, CSAG1, TEAD1, GRIA2, DACT1, DCDC1, H2BC9, FEZF2, INSRR, ADGRG6, LPCAT1, SYT9, CIROZ, PERM1, CRYAB, RS1, FCGR1A, SLC1A6, CALHM1, SERPINE1, FAM177B, GLP2R, STC1, NAIP, CBLN2, ANKRD22, PMEL, PDE4C, SLC22A14, TBC1D19, TMEM132A, RPL36A-HNRNPH2, TWIST1, TMEM37, MET, CCL23, CD28, SELL, ACAT2, CCDC197, SLC38A5, B4GALT5, MMP8, TMEM54, SCIN, CRB2, CXCR4, EBF2, GABRA3, FPGT-TNNI3K, GAPT, TMEM114, TDO2, EGFL8, CACNA2D3, ZFPM1, KCNJ5, JAM2, EML1, CHCHD2, FREM2, SMOC1, SLC7A11, FAP, CACNA1G, NPY1R, IGF1, NLGN2, CRHBP, TMEM63C, SSTR2, IRX5, GFPT2, LYRM9, LRRC8E, PKP3, EOMES, HORMAD2, MECOM, NPR1, CORO2B, CRACDL, COL5A1, UGT3A1, HPDL, WNT10B, DKK3, RAB37, INHBA, FOXG1, FLNC, F13A1, PACSIN3, DNASE2B, IGFBP7, DTHD1, RNF145, ZNF560, PI3, A4GALT, TM4SF1, KCNH2, SLC28A2, OLFML3, CACHD1, GSDMA, WFDC2, CCDC170, FLRT1, SPHKAP, NKX3-2, STX1A, KCNMB1, KCNN3, CLDN5, ALDOB, MT1G, ADGB, CR1, ACKR3, NOTCH3, LAD1, P3H2, NRG2, F5, COLQ, CCR7, ANPEP, TRNP1, RAB3B, AQP2, CHIT1, ITGA9, H4C1, EPHA10, FCGR2B, HTRA3, LHCGR, IL31RA, SYNJ2, RGR, ALOX15B, MMP3, GXYLT2, MARCKSL1, SH2D5, RFX8, LRRC39, F2RL3, FOSL2, SLC39A8, SLA2, NR2E1, NPW, FEZ1, ASB11, SLCO4C1, CD300LF, P2RY13, MGAM, DACH1, GREB1, RGS13, NAV2, CLCF1, GBP1, TFAP2C, IL18RAP, CRYBG2, SRPX2, EDIL3, IL10, PGA4, LILRB5, TAL1, MAPK15, SCT, PDZRN4, PDPN, SHANK2, MYT1, FNDC8, CD1B, CTRB2, SERPIND1, AXIN2, AMOTL2, MT1E, SLC34A2, IGSF9B, ADGRL2, CCN4, DACT2, THBD, SELENOP, PDE6B, GPR160, SLC16A2, ADGRL3, GOLGA8T, ARSI, KIRREL1, FUCA1, FCGBP, PLA2G1B, CHGB, TMEM88, LPAR3, SLC1A2, ATOH8, HSD17B13, BTBD16, TNC, JDP2, USP51, ISLR, PRR5L, PDGFRB, PCDHGC5, EDAR, SDS, WNT1, H4C3, HOPX, BANK1
Column: 42003_2024_7231_MOESM8_ESM.xlsx-Microglia_GCSi_FC2_adj0_05_920-GeneID; 42003_2024_7231_MOESM10_ESM.xlsx-Microglia_GCSi_FC2_adj0_05_920-GeneID

Genes (490): MAPK15, CCL7, ADGRG1, KCNN3, WFDC2, RFTN2, MYOM3, NTF3, HMX2, PDGFRB, PI3, SLC7A11, CITED4, ADCY10, CLDN5, F13A1, SMOC1, NKX2-5, GRIN2A, DACT2, MMP21, AEBP1, FRY, SDS, LHCGR, RGS13, FFAR4, NHERF2, POU2F3, C5orf52, NT5E, ZNF560, CERS3, SLC40A1, MMP8, CD300LF, IGDCC3, MARCKSL1, TMEM114, USP51, FEZF2, MYRF, DKK3, EREG, MCF2L, FREM2, ABCC12, TRNP1, SULT1B1, ADGRL3, DNASE2B, BMP6, IL1B, KIRREL1, IL11, EFNB2, AXIN2, ACAT2, FCGR1A, FCER1A, CRIP2, STC1, PLAC8, PMEPA1, NMNAT2, MYZAP, RGR, PLEKHN1, HOPX, PTPRD, TAFA5, TMEM54, SLPI, C2orf15, CACNA1G, SYN3, PGLYRP3, FLRT1, CRACDL, AREG, GABRQ, DACH1, KCNJ15, CHST1, GPR4, CDH13, MTSS1, WNT10B, NPY1R, CHST3, CCR7, F2RL3, SCUBE2, SLC6A13, LAMP5, RAB3B, SLC16A2, ADGRL2, HTRA3, NPW, CETP, VWA1, LY86, PACSIN3, FOXA2, HGF, CASP5, AKR1E2, ADGB, SELENOP, GABRA3, CHRNA5, HMGA2, SLC28A2, MT1H, MEX3A, B4GALT5, CXCL2, LYVE1, CHGB, ARHGEF35, INHBA, FOLR2, WNT1, RHCE, EBF2, PPM1J, LPCAT1, BANK1, INKA1, COLQ, CRIPTO, ALOX15B, ATOH8, SLC16A14, PMEL, SLC39A8, SERPINE1, ID4, CRHBP, STRA6, H4C3, MAGEA12, CD1B, CAV1, STEAP1, SPON1, IGSF9B, GJC1, CTRB2, NKX3-2, INSRR, GLP2R, GOLGA8T, MYPN, SPATA4, CDC42EP5, NFIB, CIROZ, GBP1, IL10, FGF2, PCED1B, H2BC9, LRRC39, LAMA5, ANKRD1, PERM1, CCL23, NAV3, SYN1, ARSI, A4GALT, CCDC170, S100Z, EGFL8, IRAG1, TM4SF1, ITGA9, ENKUR, SYT9, GXYLT2, TBC1D19, SLC22A14, CHCHD2, MYH16, CCL24, SRPX2, C3orf52, RNF145, IRX5, PDE6B, PNOC, H4C5, IGFBP3, FAM13C, FOSL2, GGTA1, TFAP2C, ADAMTS20, PTPN14, HSPG2, FLNC, ANKRD29, CACHD1, WNT3, GNG8, NPR1, B3GAT1, ELF5, ADGRB2, KCNT1, ADGRG6, ULBP3, SLA2, XPNPEP2, SIGLEC8, SPINK5, NAIP, PLA2G1B, CXCL5, MYL9, MS4A6A, H3C11, FUCA1, RAB33A, CGB3, CCDC197, SYNJ2, UCN2, FAP, SYNPO, KCNS2, FEZ1, TINAGL1, HSD17B14, WNT5B, EEF1A2, RNASE2, HORMAD2, BCAS4, GLIS3, TMEM158, ALDOB, TMEM63C, PTGES3L, HPDL, LRRC8E, SNCB, CAV2, SPATA31G1, TRPM8, GPR37, ALB, LRRTM1, EDAR, MAF, TDO2, RBP5, EFNB3, NGFR, SPHKAP, TUBA1A, H4C6, DTHD1, COL13A1, HPSE, PLPP4, SLC1A2, KCNMB1, CRYAB, PRR5L, F5, CATSPERZ, ACY3, NRG2, CYP4X1, PLXNB1, KCNJ5, SHROOM4, CRYBG2, TEX101, PTPRN, CACNA2D3, MNDA, FTCD, AK7, TMEM71, P3H2, NCR1, SPATA31C2, LPAR3, JAM2, MMP3, TFPI2, AQP2, BTBD16, GATA6, RPL36A-HNRNPH2, HTR4, ARPIN-AP3S2, CPNE6, MYL4, GRIA2, C20orf144, TNC, H3C7, NTSR1, IRS1, NAV2, TPBGL, JDP2, HSD17B13, GIMAP4, ASB11, IGF1, NHLRC4, MPZL2, FOSB, CLNK, FOXG1, TMEM88, MT1E, TNFSF8, SOX9, PCDHGC5, ESR2, GSDMA, GJB6, PDPN, HTRA1, CORO2B, S1PR3, FCGR2C, AMDHD1, GPR152, MET, FAM177B, ISM1, FCGR2B, SELL, FCGBP, ANKRD22, IL18RAP, PDE4C, AQP3, CLDN4, PLP1, ARHGAP29, SCN7A, EDNRB, FOXF1, LAD1, LGALS12, PTCRA, SSTR2, THBD, ACKR3, KCNH2, RETN, IGF2, FBXO15, SHANK3, TRPV5, GREB1, MGAM, SH2D5, P2RY12, CXCR4, SRARP, BCL2L10, DEGS2, GPR160, VSNL1, TSPAN10, CD38, H2AC12, IL31RA, SERPIND1, ZNF483, IFI44L, IGFBP7, CD2, SCIN, FNDC8, SHANK2, CARD10, PLAAT4, CLCF1, DPPA3, CD28, HEATR9, STX1A, SP6, AMOTL2, CRB2, PURG, ADGRD2, CBLN2, PKP3, CSAG1, CALHM1, CXCL3, FPGT-TNNI3K, PLD4, MECOM, ZFPM1, RS1, ITGA2, TAGLN3, RFX8, COL5A3, NR2E1, SLC38A5, P2RY13, CLSTN2, ANK1, SCT, EML1, CLEC5A, CHIT1, COL5A1, ADAMTS9, TEAD1, CR1, COL7A1, RAB37, ATP1A2, SLC34A2, RGMA, HIPK2, GAPT, ASB15, TWIST1, TLR10, RFLNB, EOMES, ZSCAN5B, LILRB5, CIDEB, APCDD1L, NOTUM, RPGRIP1, CCN4, EDIL3, EPHA10, MS4A4A, MT1G, SLCO4C1, PITPNM2, CTXN1, TAFA3, PRRX1, PDZRN4, ANPEP, NLGN2, PPP1R36, C9orf153, NOTCH3, OLFML3, SLC1A6, PKLR, TMEM132A, CABCOCO1, PODXL, MYT1, H4C1, COL6A5, UGT3A1, ABCA4, PGA4, ADGRE1, RAB3IL1, LYRM9, ADORA3, TREML2, NCCRP1, RRAD, DCDC1, PXYLP1, C11orf96, HS3ST3B1, TMEM37, DACT1, TAL1, H4C13, GABRE, EHD2, ISLR, GFPT2
Column: 42003_2024_7231_MOESM8_ESM.xlsx-Microglia_GCSi_FC2_adj0_05_920-name; 42003_2024_7231_MOESM10_ESM.xlsx-Microglia_GCSi_FC2_adj0_05_920-name

Genes (102): MAOB, MSMO1, TEX46, CBLN2, PLP1, GABRA2, NPTX2, GALNT5, INMT, SCARA3, RASL10B, FOXD1, ISL2, DMRT3, SLC39A12, BRINP1, TPM2, ARSI, SLC7A11, PANX2, PTGES3L, CCDC85A, CCIN, NALF2, EDN1, ADM2, HMSD, INSC, AK7, HMGCS1, SCN7A, FOSB, STC2, CLDN5, CELF3, CRYBG2, ADAMTS12, MAK, CFAP100, CHST6, AREG, ADGRL3, TWIST1, CFAP57, NYAP2, AJAP1, CPA4, CP, PRR29, MYH2, TEX11, RGS4, LHFPL3, ADAMTS9, STEAP2, BEST4, ALDH1L2, DOK7, RNASE1, BEX2, MRGPRF, IGF2, KCNJ4, CRYAB, FOXP2, DNAJB13, DACT2, DNAAF1, KLHDC7B, TFPI2, SEMA5B, CNTN2, RS1, IL32, NGFR, CFAP47, GABRQ, NKAIN4, SLC35F3, MAP3K15, PCDH19, NUPR1, KLC3, TMEM108, NKX2-5, GCKR, NMNAT2, DNAH6, CFAP65, ISG20, CCN2, PAPPA, LCN9, LIX1, CSMD3, CXCL14, NME9, FGF13, ADAM19, HRH4, UNCX, CHAC1
Column: 42003_2024_7231_MOESM9_ESM.xlsx-Venn_List_FB1_FC2_adj0_05_Astro-GeneID; 42003_2024_7231_MOESM9_ESM.xlsx-Venn_List_FB1_FC2_adj0_05_Astro-name

Genes (31): CNTN2, PRR29, CBLN2, HMSD, SLC35F3, DNAJB13, CFAP65, DNAH6, MRGPRF, PTGES3L, HMGCS1, GALNT5, MAK, CFAP47, TMEM108, MAOB, ADAM19, NYAP2, MSMO1, MYH2, CCIN, TPM2, RNASE1, ADAMTS12, CXCL14, INMT, CLDN5, AK7, ARSI, LHFPL3, RGS4
Column: 42003_2024_7231_MOESM9_ESM.xlsx-Venn_List_FB1_FC-2_adj0_05_Astr-GeneID; 42003_2024_7231_MOESM9_ESM.xlsx-Venn_List_FB1_FC-2_adj0_05_Astr-name

Genes (28): TWIST1, TEX11, KCNJ4, GCKR, NUPR1, NMNAT2, KLHDC7B, STC2, BEX2, DMRT3, AREG, NKX2-5, GABRA2, ISG20, ALDH1L2, SLC7A11, CRYBG2, RASL10B, SLC39A12, NALF2, FOXD1, CHAC1, PANX2, ADM2, PCDH19, FOXP2, ISL2, PAPPA
Column: 42003_2024_7231_MOESM9_ESM.xlsx-Venn_List_FB1_FC_2_adj0_05_Astr-GeneID; 42003_2024_7231_MOESM9_ESM.xlsx-Venn_List_FB1_FC_2_adj0_05_Astr-name

Genes (22): PTPRN, IL11, GFPT2, CLDN5, DCDC1, DTHD1, ZNF483, SMOC1, TFPI2, FBXO15, CLCF1, PCED1B, SLPI, SERPINE1, SPON1, AK7, SH2D5, PDZRN4, CCDC170, BANK1, ADGB, CABCOCO1
Column: 42003_2024_7231_MOESM10_ESM.xlsx-Venn_List_GCSi_FC2_adj0_05_Astr-GeneID; 42003_2024_7231_MOESM10_ESM.xlsx-Venn_List_GCSi_FC2_adj0_05_Astr-name

Genes (9): ASB15, MYL4, CD1B, TAFA3, IL18RAP, S100Z, FAP, IGF2, GIMAP4
Column: 42003_2024_7231_MOESM10_ESM.xlsx-Venn_List_GCSi_FC2_adj0_05__2-GeneID; 42003_2024_7231_MOESM10_ESM.xlsx-Venn_List_GCSi_FC2_adj0_05__2-name

Genes (322): EGR3, PDZRN4, ICAM5, MATN4, PITPNC1, JUNB, ICAM1, LGI3, SYT6, EGR1, MEI4, THBS1, SREBF1, GCNT4, KCNH1, CHI3L1, DYNLT5, VSIG8, CFAP74, TFPI2, FAM81B, KLHL32, NRSN1, MASP1, SCD, ATF3, RELB, PLEKHD1, SACK1H, SIAH3, MDFI, TAGLN, NKX6-2, CABCOCO1, PTPRN, TMEM229A, CCDC13, HOATZ, LRRC74B, TEKT1, FOS, SGK1, DNAH2, SGSM1, LMO3, ATG9B, KIAA2012, HRH1, RSPH10B, CDKN2B, TRIL, LRRC71, EFS, TNNI3, MYO1D, SMKR1, LPL, FIBIN, AK7, PROB1, PTPRN2, DNAH12, DRC7, ADA2, XDH, CCDC177, PDK4, HHIPL1, CFAP300, CFAP92, MORN3, KCNF1, IRF8, DNAH11, LIF, CCN1, GAS2L2, GRPR, GJA5, SV2C, RXRG, TPPP3, VWA3B, EFNA1, LRRC46, CHRNA9, DNAI1, HEPACAM, WDR93, GPR3, DTHD1, ACTA2, LRRC43, C3orf80, CYP21A2, VSIR, SCNN1B, STXBP6, SERPINB1, DNAJB13, RGS22, PRRT1, LOC102723475, MORN5, ABCC6, GABRG1, SCN1A, TNFAIP3, EFCAB10, SPOCD1, DLL1, BDNF, SPAG4, RNF175, EPHX2, SNX31, VGF, CPA4, SPHK1, LRRC34, DUSP6, SERPINE1, BTBD17, NYNRIN, ERICH2, KLHDC7B, PCED1B, NXPH3, DUSP1, CHST8, PI16, IL18, DNAH9, DYDC2, FBXO32, IQANK1, EGR4, DNAAF1, LRRC56, TIPE3, STOML3, PRR18, CXCL8, FRMPD2, TSPYL5, ISM2, MAP3K19, ETS1, RGS4, RSPH4A, GFPT2, MYCBPAP, CFAP157, SLCO1A2, ZMYND12, EFCAB12, MMP10, SH2D5, KIAA1755, GSTA1, MYLK3, TMEM130, ARL9, FOSL1, ORM2, CLXN, ADAM12, ODAD1, ANKRD53, DLC1, NALF2, SLC25A48, MYCN, PRELP, ABCG1, TRAF1, SPON1, CATIP, ZNF474, CFAP43, WDR38, ADCYAP1R1, C10orf105, H2BC5, TOX2, IL16, PPP1R1B, WNK4, SULF1, KCNS1, GRHL3, DCST2, CFAP299, SDR42E2, LRRC10B, ANGPTL4, P4HA3, ARC, IER3, AGT, VWA3A, ECRG4, DLEC1, ICOSLG, TNFRSF12A, TYMP, GPNMB, EFHB, SPRED3, TTC29, PCDH8, FBXO15, DIPK1C, THEMIS2, ARSJ, CDCP1, IL1R1, CFAP90, DAND5, SLC14A1, PRRG3, AQP5, GMNC, SAA2, NFE2, USP43, DCDC1, TMT1B, MPP4, ADGB, MMP17, DKK1, DDIT4L, CALY, NKAIN4, ITGB7, BIRC3, SYTL3, CSMD1, DUSP4, PMAIP1, KCNQ3, CIMIP2C, RSPH10B2, IL11, CHST9, BANK1, A2ML1, MYO15B, GADD45A, LRRC55, CFAP45, KCNK2, CFAP52, NME9, CFAP100, CFAP65, LEKR1, GRAMD2A, CCL2, ADAM33, SLC13A5, CCN2, CFAP70, PLN, GAB3, SPRY4, MT1M, GRIK1, VWF, ORM1, PEX11G, DNAI2, HES5, ENTPD2, SMOC1, CAPSL, HPSE2, SFTPD, SEMA4A, VWA5B1, VXN, SLC17A8, LENG9, KCNE1, CIMAP1B, TEX26, SAA1, ANKEF1, CCDC170, CHAD, SPAG17, CLDN5, SERPINI2, HACD4, PLEKHG6, IRAG2, ASPHD1, DNAAF3, DOC2A, CFAP73, UBXN10, PDE2A, RASL10A, SLPI, ERICH3, ZNF483, EGR2, KIF19, CFAP161, MAFF, CFAP99, CNMD, ATP8B1, CLCF1, HP, COL28A1, CMKLR1, MYBL1, RGCC, SLC22A3, NRG1
Column: 42003_2024_7231_MOESM10_ESM.xlsx-Astrocytes_GCSi_FC2_adj0_05_409-GeneID

Genes (321): ERICH3, JUNB, MAFF, WDR93, PDZRN4, VSIR, NXPH3, ARC, RSPH4A, KCNF1, SAA2, DUSP1, SDR42E2, MATN4, LRRC74B, DUSP6, TPPP3, KLHL32, MORN5, SYTL3, ICOSLG, DNAH12, KIAA2012, MYLK3, PPP1R1B, PDE2A, ENTPD2, PRRG3, STXBP6, GSTA1, SLC17A8, ANGPTL4, KCNQ3, A2ML1, PRR18, DNAAF1, PRRT1, ERICH2, LENG9, WNK4, HRH1, USP43, MYCN, SAA1, CCDC170, TNFAIP3, DKK1, KCNE1, GPNMB, DYDC2, NRG1, C3orf80, SIAH3, SGK1, FBXO32, AQP5, DNAI1, ACTA2, LPL, MYCBPAP, ATP8B1, MYO1D, VGF, EGR4, IQANK1, CLCF1, LRRC55, RSPH10B, TMEM229A, CDCP1, CFAP45, CFAP43, SPRY4, CABCOCO1, DIPK1C, IER3, CHRNA9, RNF175, SV2C, CYP21A2, GAS2L2, ISM2, GRAMD2A, ABCG1, SEMA4A, GRPR, EFHB, HPSE2, CHAD, TOX2, CFAP99, CFAP161, CATIP, P4HA3, FOS, GABRG1, ADGB, VXN, CFAP157, SGSM1, THEMIS2, CSMD1, ECRG4, LMO3, NKAIN4, PROB1, STOML3, DNAI2, VWA3A, ZNF474, PLEKHD1, DRC7, CALY, ODAD1, SLCO1A2, CCL2, MYO15B, GAB3, CXCL8, TMEM130, KIF19, SPRED3, CIMIP2C, TRAF1, SERPINE1, SPAG4, SLC25A48, DCDC1, GFPT2, ZNF483, GADD45A, GJA5, LRRC46, TTC29, CFAP300, DNAAF3, LRRC43, CFAP52, TIPE3, PLN, IRF8, VWA3B, SACK1H, RSPH10B2, MMP10, RGS22, SPAG17, TYMP, LGI3, RELB, DLC1, WDR38, ARL9, TNNI3, PITPNC1, ICAM5, KLHDC7B, MASP1, TRIL, FRMPD2, SLC14A1, GRIK1, ANKRD53, ABCC6, LRRC34, SCD, SCNN1B, CHST8, EFS, TAGLN, SREBF1, HHIPL1, MAP3K19, UBXN10, BDNF, CCN2, IL11, EPHX2, FOSL1, EFNA1, CCDC177, ICAM1, CMKLR1, C10orf105, ASPHD1, EGR2, PTPRN, HP, RASL10A, SPHK1, SYT6, CFAP73, MORN3, GRHL3, ATF3, LEKR1, BIRC3, HACD4, DYNLT5, EGR3, TSPYL5, IL16, MPP4, DUSP4, CCN1, PCDH8, ADCYAP1R1, SMOC1, FIBIN, KCNH1, ADAM33, CFAP65, NRSN1, SCN1A, EFCAB10, CDKN2B, HOATZ, SULF1, DNAH11, VWA5B1, NYNRIN, ORM2, ATG9B, CFAP74, PCED1B, DNAH2, GPR3, HES5, ITGB7, PMAIP1, MT1M, CFAP90, SPOCD1, ANKEF1, MYBL1, NKX6-2, CNMD, SERPINB1, NALF2, VWF, TEX26, DNAJB13, SNX31, KIAA1755, AGT, PTPRN2, IRAG2, H2BC5, HEPACAM, DDIT4L, AK7, ORM1, ADA2, TEKT1, CCDC13, PI16, CFAP70, VSIG8, CFAP299, PEX11G, LRRC56, SLC22A3, MMP17, SLC13A5, CHST9, KCNK2, SMKR1, IL1R1, ETS1, SFTPD, DNAH9, DCST2, LIF, NFE2, IL18, FBXO15, BTBD17, RGS4, ZMYND12, DOC2A, SPON1, ARSJ, GMNC, EGR1, TFPI2, LRRC71, EFCAB12, LRRC10B, TMT1B, PDK4, DTHD1, FAM81B, SH2D5, KCNS1, CPA4, SLPI, CLDN5, TNFRSF12A, RGCC, THBS1, CFAP92, MEI4, XDH, CFAP100, MDFI, NME9, PRELP, RXRG, PLEKHG6, DAND5, CIMAP1B, CLXN, DLEC1, ADAM12, SERPINI2, CAPSL, DLL1, BANK1, COL28A1, CHI3L1, GCNT4
Column: 42003_2024_7231_MOESM10_ESM.xlsx-Astrocytes_GCSi_FC2_adj0_05_409-name

Paper: PMC11608238 (part 2 of 2)
